Paper: PMC4961894
Gene lists read by software from the paper's tables and supplementary files (Rummagene). Names were converted to human gene symbols, whatever the organism studied; row order is not kept.

Column: tre-06-401-7522-1.nxml--Gene
Caption: several common single nucleotide polymorphisms have demonstrated significant association with the phenotype of RLS (**Table 2**)  Genes Implicated in RLS and PLMS: Cohort, Location, and FunctionBTBD9MEIS1PTPRDMAP2K5TOX3
Genes (5): BTBD9, MAP2K5, MEIS1, PTPRD, TOX3
